Paper: PMC12019183 (part 1 of 2)
Gene lists read by software from the paper's tables and supplementary files (Rummagene). Names were converted to human gene symbols, whatever the organism studied; row order is not kept.

Column: 41598_2025_Article_96711.nxml-Table_1-Outco_gene
Genes (7): EGLN1, FGFR1, KL, MAP3K5, PMVK, PSMB1, ZNF148

Column: 41598_2025_96711_MOESM1_ESM.xls-Table_S1_Gene_list-Unnamed_1
Genes (865): AAK1, ABCB1, ABCC6, ABI3, ABI3BP, ACER2, ACKR1, ACLY, ADCK5, AGO2, AGR2, AGT, AHR, AKAP4, AKR1B1, AKT1, AKT1S1, AKT3, AKTIP, ALDH2, ALDOA, ALKBH3, ALOX15B, ANAPC1, ANLN, ANXA5, APEX1, AR, ARF1, ARG2, ARID1A, ARID1B, ARID3A, ARID4B, ARPC1B, ARRB1, ASAH1, ASF1A, ASPH, ASXL2, ATF3, ATF6, ATF7IP, ATG10, ATG12, ATG16L1, ATG4D, ATG5, ATG7, ATM, ATP6V0A2, ATP6V0C, ATR, ATRAID, ATRX, ATXN10, AURKA, AURKB, AXL, BAG3, BAP1, BAZ1A, BCL11B, BCL2, BCL2L1, BCL2L2, BCL3, BCL6, BCLAF1, BECN1, BHLHE40, BIN1, BIRC5, BLK, BLVRA, BMI1, BMP4, BMPR2, BMS1, BNIP3L, BRAF, BRCA1, BRD4, BRD7, BRIP1, BTG1, BTG2, BTG3, BUB1, BUB1B, CALR, CAPNS1, CARF, CARM1, CASP2, CAV1, CAVIN1, CBS, CBX5, CBX7, CBX8, CCL2, CCN2, CCN6, CCNA2, CCNB1, CCND1, CCND3, CD28, CD34, CD40LG, CD82, CDC25A, CDC45, CDC6, CDC7, CDCA2, CDCA4, CDH1, CDK1, CDK18, CDK2, CDK2AP1, CDK4, CDK5, CDK5R1, CDK6, CDKN1A, CDKN1B, CDKN1C, CDKN2A, CDKN2AIP, CDKN2B, CEACAM1, CEBPB, CEBPG, CENPA, CHAF1B, CHD5, CHEK1, CHEK2, CHUK, CIP2A, CIT, CKAP2, CKB, CLCA2, CLPP, CLSPN, CLU, CNOT6, CNOT6L, COX5B, CPEB1, CPT1C, CREG1, CRISPLD2, CSNK1A1, CSNK2A1, CTH, CTNNAL1, CTNNB1, CTSB, CTSD, CUL4B, CUX1, CXCL1, CXCR2, CYB5R3, CYBB, CYP26A1, DAO, DDAH2, DDB1, DDB2, DDIT4, DEK, DEPTOR, DGCR8, DHCR24, DHRS2, DHX9, DICER1, DIDO1, DIRAS3, DKC1, DLC1, DMTF1, DNMT1, DNMT3A, DNMT3B, DOT1L, DPP4, DPY30, DTL, DUSP1, DUSP16, DUSP21, DUSP3, DUSP6, DYRK1A, E2F1, E2F3, E2F7, ECT2, EEF1E1, EGFR, EGLN1, EGR2, EHF, EHMT2, EID3, EIF2AK2, EIF2AK3, EIF4E, EIF4EBP1, EIF4G2, ELAVL1, ELOA, ENDOG, ENG, ENO1, ENTPD7, EP300, EPAS1, EPHA3, EPHA5, EPOR, ERBB2, ERCC1, ERRFI1, ERVW-1, ESPL1, ESR1, ESRRB, ETS1, ETS2, ETV6, EWSR1, EZH2, FANCD2, FASN, FASTK, FBXO22, FBXO31, FBXO4, FBXO5, FBXW11, FDPS, FERMT1, FERMT2, FGF21, FGFR1, FGFR2, FGFR3, FIS1, FLT1, FNTB, FOS, FOXA1, FOXD1, FOXM1, FOXO1, FOXO3, FOXO4, FOXP1, FOXP3, FOXQ1, FSCN1, FXN, FXR1, G6PD, GADD45G, GAPDH, GATA4, GDF15, GEMIN2, GGCT, GJA1, GKN1, GLI1, GMNN, GMPS, GNG11, GNMT, GPC3, GRIK2, GRK4, GRK6, GRN, GRPR, GRSF1, GSK3A, GSK3B, GTSE1, HAS1, HAUS4, HBP1, HDAC1, HDAC2, HDAC3, HDAC4, HDAC7, HELLS, HEPACAM, HIF1A, HIPK2, HIRA, HIVEP1, HJURP, HK3, HMGA1, HMGA2, HMGB1, HMGB2, HMGB3, HMGCR, HNRNPA1, HNRNPA3, HNRNPAB, HNRNPC, HNRNPD, HOPX, HOXA9, HRAS, HS2ST1, HSF1, HSP90AA1, HSP90AB1, HSPA1A, HSPA2, HSPA5, HSPA9, HSPB1, HTRA1, HYOU1, ID1, IFI16, IFNG, IGFBP1, IGFBP3, IGFBP5, IGFBP7, IKBKG, IL1A, IL1R1, IL1RN, IL24, IL6, ILF3, ILK, IMMT, INCENP, ING1, ING2, ING5, INPP4B, IRAK4, IRF1, IRF3, IRF5, IRF7, ITGB3, ITGB4, ITPK1, ITPKB, ITPR1, ITPR2, ITPR3, ITSN2, JAK2, JPT1, JUN, JUNB, KAT5, KCNA1, KCNJ12, KDM1A, KDM2B, KDM4A, KDM4C, KDM5B, KDM6B, KDR, KEAP1, KIF11, KIF20A, KIF2C, KIFC1, KL, KLF4, KNDC1, KRT19, KSR2, LAMP2, LATS1, LATS2, LAYN, LBR, LCN2, LEO1, LGALS3, LIMA1, LIMK1, LIN52, LIN54, LIN9, LMNA, LMNB1, LOX, LOXL2, LPAR1, LPAR3, LRRK2, LY6D, MAD1L1, MAD2L1, MAEL, MAF, MAGEA2, MAGOHB, MAP2K1, MAP2K2, MAP2K3, MAP2K6, MAP2K7, MAP3K14, MAP3K5, MAP3K6, MAP3K7, MAP4K1, MAPK1, MAPK12, MAPK14, MAPK9, MAPKAPK5, MARCHF5, MARCKS, MAST1, MATK, MAVS, MCAM, MCL1, MCM3AP, MCM7, MCRS1, MCU, MDC1, MDH1, MDK, MDM2, MDP1, ME1, ME2, MECP2, MED12, MEF2A, MEIS2, MEN1, MEOX1, MET, METTL14, MIF, MINK1, MITF, MKRN1, MME, MMP7, MMP9, MNX1, MOB3A, MORC3, MORF4L1, MOS, MRTFA, MRTFB, MSN, MST1, MT1G, MTDH, MTHFD2, MTOR, MUC4, MUS81, MVK, MVP, MXD4, MYBBP1A, MYBL2, MYC, MYCN, MYD88, MYLK, NACC1, NADK, NAMPT, NANOG, NBN, NBR1, NCAPG2, NCAPH2, NDRG1, NDST2, NEDD4, NEK1, NEK2, NEK4, NEK6, NEK9, NF1, NF2, NFE2L2, NFKB2, NFKBIA, NHEJ1, NINJ1, NIPA2, NLK, NLRX1, NOLC1, NOTCH1, NOTCH3, NOX1, NOX4, NPM1, NQO1, NR1H2, NR2E1, NRAS, NRF1, NRSN2, NSUN2, NTN4, NUAK1, NUAK2, NUDT5, NUTF2, OGG1, OGT, OPA1, ORAI1, ORC1, OTX2, OXTR, P2RY14, P3H1, PAK2, PAK4, PAPSS2, PARK7, PARP1, PATZ1, PAX8, PBRM1, PCGF2, PDCD10, PDCD11, PDCD4, PDGFB, PDIK1L, PDPK1, PDZD2, PEA15, PEBP1, PELP1, PES1, PEX19, PGR, PHB1, PHB2, PHGDH, PI4KB, PIK3C2A, PIK3CA, PIK3R5, PIM1, PIN1, PINK1, PINX1, PIR, PITX1, PLA2G2A, PLA2R1, PLD2, PLK1, PML, PMVK, PNPT1, PON1, POT1, POU3F1, POU5F1, PPARG, PPARGC1A, PPIB, PPM1B, PPM1D, PPP1R13B, PPP2R1A, PPP2R5A, PRKAA2, PRKCD, PRKCH, PRKD1, PRKD2, PRKDC, PRKN, PRMT1, PRMT6, PRODH, PROX1, PRPF19, PSMA2, PSMA5, PSMB1, PSMB5, PSMD14, PTEN, PTGS2, PTK2, PTPN1, PTPN6, PTTG1, PURB, PYGL, RACGAP1, RACK1, RAD21, RAD23B, RAD51C, RAF1, RAN, RANBP9, RAP1GAP, RAPGEF4, RARB, RASSF1, RASSF4, RASSF5, RB1, RBBP4, RBL1, RBL2, RBM38, RBM39, RBP1, RBP2, RBPJ, RBX1, RCC1, RECK, RECQL4, RELA, RELB, RHOA, RNASEH2A, RNASEH2B, RNASEL, ROMO1, RPL11, RPS14, RPS6KB1, RPS9, RPTOR, RRAD, RRAS2, RRM1, RRM2, RRM2B, RRP8, RTN4, RUNX1, RUVBL2, S100A6, SALL1, SAMHD1, SAT2, SDC1, SELENBP1, SELENOH, SENP1, SENP7, SERPINB2, SERPINE1, SETD1A, SFN, SFRP1, SGK1, SIAH1, SIK1, SIN3B, SIRT1, SIRT2, SIRT3, SIRT6, SIRT7, SIX1, SIX6, SKP2, SLC13A3, SLC16A7, SLC25A5, SLC31A2, SLC52A1, SLC5A2, SMAD1, SMAD2, SMAD3, SMAD5, SMAD6, SMARCA2, SMARCA4, SMARCB1, SMARCD1, SMC1A, SMC2, SMG1, SMURF2, SNAI1, SOCS1, SOD1, SOD2, SORBS2, SOX1, SOX2, SOX4, SOX5, SP1, SPAG9, SPARC, SPHK1, SPI1, SPIN1, SPOP, SRC, SREBF1, SRF, SRSF1, SRSF2, SRSF3, SSX2, STAG2, STAT1, STAT3, STAT5A, STAT5B, STAT6, STIM1, STK32C, STK4, STK40, STN1, STUB1, SUMO2, SUMO3, SUPT5H, SUV39H1, SUZ12, SYK, SYT1, SYT7, TACC3, TAGLN, TBK1, TBPL1, TBX2, TBX3, TEAD1, TEAD4, TERF2, TERT, TFDP1, TFG, TGFB1I1, TGFB2, TGFBI, TGFBR1, TGFBR2, THRB, TIGAR, TIMELESS, TLR10, TLR2, TLR3, TLR4, TLR8, TMEM9B, TNFSF13, TNFSF15, TOM1, TOP1, TOP3A, TOPBP1, TP53, TP53BP1, TP53BP2, TP53I3, TP53INP1, TP63, TPP1, TPR, TPX2, TRA2B, TRDMT1, TRIM28, TRPM7, TRPM8, TRRAP, TSC22D1, TTK, TWIST1, TWIST2, TXN, TXNIP, TYK2, TYMS, UBE2C, UBE2I, UBE2N, UBE2V1, UBE2V2, UBE3A, UBTD1, UHRF1, ULK3, USP1, USP28, UTP6, VCAN, VDR, VEGFA, VENTX, WEE1, WIF1, WIPI1, WNT16, WNT2, WNT5A, WNT7B, WRN, WSB1, WT1, WWP1, XAF1, XIAP, XPC, XPO1, YAP1, YBX1, YEATS4, YPEL3, YWHAB, YWHAZ, YY1, ZCCHC10, ZDHHC3, ZEB1, ZFP36, ZFX, ZMAT3, ZMPSTE24, ZMYND11, ZNF148, ZNF207, ZNF217

Column: 41598_2025_96711_MOESM1_ESM.xls-Table_S2_GCST90269970-Unnamed_22; 41598_2025_96711_MOESM1_ESM.xls-Table_S3_FinnGen-Unnamed_23
Genes (668): AAK1, ABI3, ABI3BP, ACER2, ACLY, ADCK5, AGR2, AGT, AHR, AKR1B1, AKT1, AKT3, AKTIP, ALDH2, ALDOA, ALKBH3, ALOX15B, ANAPC1, ANXA5, ARF1, ARG2, ARID1A, ARID1B, ARID3A, ARPC1B, ARRB1, ASAH1, ASF1A, ASPH, ASXL2, ATF3, ATF6, ATF7IP, ATG10, ATG12, ATG16L1, ATG7, ATM, ATP6V0A2, ATXN10, AURKB, AXL, BAG3, BAZ1A, BCL11B, BCL2, BCL2L1, BCL3, BCL6, BIN1, BIRC5, BLK, BLVRA, BMP4, BMPR2, BMS1, BNIP3L, BRAF, BRD7, BRIP1, BTG1, BTG2, BTG3, BUB1B, CAPNS1, CARM1, CASP2, CAV1, CBS, CBX7, CBX8, CCL2, CCNA2, CCNB1, CCND1, CCND3, CD34, CD82, CDC45, CDC6, CDC7, CDCA2, CDCA4, CDH1, CDK18, CDK2AP1, CDK4, CDK5R1, CDKN1A, CDKN1B, CDKN1C, CDKN2AIP, CEBPB, CEBPG, CENPA, CHAF1B, CHD5, CHEK1, CHUK, CIT, CKB, CLCA2, CLPP, CLU, CNOT6, CNOT6L, CPEB1, CPT1C, CREG1, CRISPLD2, CSNK1A1, CSNK2A1, CTNNAL1, CTNNB1, CTSB, CTSD, CUX1, CXCL1, CXCR2, CYB5R3, CYP26A1, DAO, DDAH2, DDB2, DDIT4, DEK, DEPTOR, DHCR24, DHRS2, DHX9, DICER1, DIDO1, DIRAS3, DLC1, DMTF1, DNMT3A, DNMT3B, DOT1L, DPP4, DTL, DUSP1, DUSP16, DUSP3, DUSP6, E2F1, E2F3, E2F7, ECT2, EEF1E1, EGFR, EGLN1, EGR2, EHF, EHMT2, EID3, EIF2AK2, EIF2AK3, EIF4E, EIF4EBP1, EIF4G2, ELAVL1, ENDOG, ENG, ENO1, ENTPD7, EPAS1, EPHA3, EPOR, ERBB2, ERCC1, ERRFI1, ERVW-1, ESR1, ESRRB, ETS1, ETS2, ETV6, EWSR1, EZH2, FASN, FASTK, FBXO31, FBXO4, FBXO5, FBXW11, FERMT1, FERMT2, FGF21, FGFR1, FGFR2, FGFR3, FIS1, FLT1, FNTB, FOS, FOXA1, FOXD1, FOXM1, FOXO1, FOXO3, FOXP1, FOXQ1, FSCN1, FXN, FXR1, GADD45G, GAPDH, GATA4, GDF15, GGCT, GKN1, GMPS, GNG11, GNMT, GRIK2, GRK4, GRK6, GRN, GSK3A, HAS1, HAUS4, HBP1, HDAC1, HDAC3, HDAC4, HDAC7, HEPACAM, HIPK2, HIRA, HIVEP1, HJURP, HK3, HMGA1, HMGA2, HMGB1, HMGCR, HNRNPA1, HNRNPA3, HNRNPAB, HNRNPC, HOPX, HRAS, HSF1, HSP90AA1, HSP90AB1, HSPA2, HSPA5, HSPA9, HSPB1, HTRA1, ID1, IFI16, IFNG, IGFBP1, IGFBP3, IGFBP5, IGFBP7, IL1A, IL1R1, IL24, IL6, ILF3, IMMT, INCENP, ING1, ING5, INPP4B, IRAK4, IRF1, IRF5, IRF7, ITGB3, ITGB4, ITPK1, ITPKB, ITPR1, ITPR2, ITPR3, ITSN2, JAK2, JUN, KAT5, KCNA1, KCNJ12, KDM1A, KDM2B, KDM4A, KDM4C, KDM5B, KDM6B, KDR, KEAP1, KIF11, KIF20A, KIF2C, KIFC1, KL, KLF4, KNDC1, KRT19, KSR2, LATS1, LATS2, LAYN, LBR, LCN2, LEO1, LGALS3, LIMA1, LIMK1, LIN52, LIN54, LIN9, LMNA, LMNB1, LOX, LOXL2, LPAR1, LPAR3, LY6D, MAD1L1, MAD2L1, MAEL, MAF, MAGOHB, MAP2K1, MAP2K2, MAP2K3, MAP2K6, MAP2K7, MAP3K14, MAP3K5, MAP3K6, MAP3K7, MAP4K1, MAPK1, MAPK12, MAPK9, MARCKS, MAST1, MATK, MCAM, MCL1, MCM3AP, MCM7, MCRS1, MCU, MDC1, MDK, ME1, ME2, MEF2A, MEIS2, MEN1, MEOX1, MET, METTL14, MIF, MINK1, MKRN1, MME, MMP7, MMP9, MNX1, MOB3A, MORF4L1, MOS, MT1G, MTDH, MTHFD2, MTOR, MUC4, MUS81, MVK, MVP, MXD4, MYBBP1A, MYBL2, MYCN, MYLK, NADK, NAMPT, NANOG, NBR1, NCAPG2, NCAPH2, NDRG1, NDST2, NEDD4, NEK1, NEK2, NEK4, NEK6, NEK9, NF1, NF2, NFE2L2, NFKB2, NFKBIA, NHEJ1, NINJ1, NIPA2, NLK, NLRX1, NOLC1, NOTCH1, NOTCH3, NOX4, NR1H2, NR2E1, NRF1, NSUN2, NTN4, NUAK1, NUAK2, OGG1, OPA1, ORAI1, OTX2, OXTR, P2RY14, PAK2, PAK4, PAPSS2, PARK7, PARP1, PATZ1, PAX8, PCGF2, PDCD10, PDGFB, PDIK1L, PDZD2, PEBP1, PELP1, PES1, PGR, PHB1, PHGDH, PI4KB, PIK3C2A, PIK3CA, PIK3R5, PIM1, PIN1, PINK1, PINX1, PITX1, PLA2G2A, PLA2R1, PLD2, PLK1, PML, PMVK, PNPT1, PON1, POT1, POU3F1, POU5F1, PPARG, PPARGC1A, PPM1B, PPP1R13B, PPP2R1A, PPP2R5A, PRKAA2, PRKCD, PRKCH, PRKD1, PRKD2, PRMT1, PRMT6, PRODH, PROX1, PRPF19, PSMB1, PTGS2, PTK2, PTTG1, PURB, PYGL, RACGAP1, RAD23B, RAD51C, RAF1, RAN, RAP1GAP, RAPGEF4, RASSF1, RASSF4, RASSF5, RB1, RBBP4, RBL2, RBM38, RBP1, RBPJ, RBX1, RCC1, RECK, RELB, RHOA, RNASEH2A, RNASEH2B, RNASEL, RPL11, RPS14, RPS9, RPTOR, RRAD, RRAS2, RRM1, RRM2B, RTN4, RUNX1, S100A6, SALL1, SAMHD1, SDC1, SELENBP1, SENP1, SENP7, SERPINB2, SERPINE1, SFN, SFRP1, SGK1, SIAH1, SIK1, SIN3B, SIRT1, SIRT3, SIRT6, SIX1, SIX6, SKP2, SLC13A3, SLC16A7, SLC31A2, SLC5A2, SMAD1, SMAD2, SMAD3, SMAD5, SMAD6, SMARCA2, SMARCA4, SMARCB1, SMARCD1, SMG1, SMURF2, SNAI1, SOCS1, SOD2, SORBS2, SOX1, SOX2, SOX4, SOX5, SPARC, SPHK1, SPI1, SPIN1, SPOP, SRC, SREBF1, SRF, SRSF1, STAT1, STAT3, STAT5A, STAT5B, STAT6, STIM1, STK32C, STK40, STUB1, SUMO3, SUZ12, SYK, SYT1, SYT7, TACC3, TAGLN, TBK1, TBPL1, TBX2, TBX3, TEAD1, TEAD4, TERF2, TERT, TFDP1, TFG, TGFB1I1, TGFB2, TGFBI, TGFBR1, TGFBR2, THRB, TIMELESS, TLR10, TLR2, TLR3, TLR4, TMEM9B, TNFSF13, TOM1, TOPBP1, TP53BP1, TP53BP2, TP53I3, TP53INP1, TP63, TPP1, TPX2, TRDMT1, TRIM28, TRPM7, TRPM8, TRRAP, TSC22D1, TTK, TWIST1, TWIST2, TYK2, TYMS, UBE2C, UBE2I, UBE2N, UBE2V1, UBE2V2, UBE3A, UBTD1, UHRF1, ULK3, USP1, USP28, UTP6, VCAN, VDR, VEGFA, VENTX, WEE1, WIF1, WIPI1, WNT16, WNT2, WNT5A, WNT7B, WRN, WSB1, WT1, WWP1, XAF1, XPC, XPO1, YAP1, YEATS4, YPEL3, YWHAB, YWHAZ, YY1, ZEB1, ZMAT3, ZMYND11, ZNF148, ZNF217

Column: 41598_2025_96711_MOESM1_ESM.xls-Table_S4_UKB-Unnamed_23
Genes (663): AAK1, ABI3, ABI3BP, ACER2, ACLY, ADCK5, AGR2, AGT, AHR, AKR1B1, AKT1, AKT3, AKTIP, ALDH2, ALDOA, ALKBH3, ALOX15B, ANAPC1, ANXA5, ARF1, ARG2, ARID1A, ARID1B, ARID3A, ARPC1B, ARRB1, ASAH1, ASF1A, ASPH, ASXL2, ATF3, ATF6, ATF7IP, ATG10, ATG12, ATG16L1, ATG7, ATM, ATP6V0A2, ATXN10, AURKB, AXL, BAG3, BAZ1A, BCL11B, BCL2, BCL2L1, BCL3, BCL6, BIN1, BIRC5, BLK, BLVRA, BMP4, BMPR2, BMS1, BNIP3L, BRAF, BRD7, BRIP1, BTG1, BTG2, BTG3, BUB1B, CAPNS1, CARM1, CASP2, CBS, CBX7, CBX8, CCL2, CCNA2, CCNB1, CCND1, CCND3, CD34, CD82, CDC45, CDC6, CDC7, CDCA2, CDCA4, CDH1, CDK18, CDK2AP1, CDK4, CDK5R1, CDKN1A, CDKN1B, CDKN1C, CDKN2AIP, CEBPB, CEBPG, CENPA, CHAF1B, CHD5, CHEK1, CHUK, CIT, CKB, CLCA2, CLPP, CLU, CNOT6, CNOT6L, CPEB1, CPT1C, CREG1, CRISPLD2, CSNK1A1, CSNK2A1, CTNNAL1, CTNNB1, CTSB, CTSD, CUX1, CXCL1, CXCR2, CYB5R3, CYP26A1, DAO, DDAH2, DDB2, DDIT4, DEK, DEPTOR, DHCR24, DHRS2, DHX9, DICER1, DIDO1, DIRAS3, DLC1, DMTF1, DNMT3A, DNMT3B, DOT1L, DPP4, DTL, DUSP1, DUSP16, DUSP3, DUSP6, E2F1, E2F3, E2F7, ECT2, EEF1E1, EGFR, EGLN1, EGR2, EHF, EHMT2, EID3, EIF2AK2, EIF2AK3, EIF4E, EIF4EBP1, EIF4G2, ELAVL1, ENDOG, ENG, ENO1, ENTPD7, EPAS1, EPHA3, EPOR, ERBB2, ERCC1, ERRFI1, ERVW-1, ESR1, ESRRB, ETS1, ETS2, ETV6, EWSR1, EZH2, FASN, FASTK, FBXO31, FBXO4, FBXO5, FBXW11, FERMT1, FERMT2, FGF21, FGFR1, FGFR2, FGFR3, FIS1, FLT1, FNTB, FOS, FOXA1, FOXD1, FOXM1, FOXO1, FOXO3, FOXP1, FOXQ1, FSCN1, FXN, FXR1, GADD45G, GAPDH, GATA4, GDF15, GGCT, GKN1, GMPS, GNG11, GNMT, GRIK2, GRK4, GRK6, GRN, GSK3A, HAS1, HAUS4, HDAC1, HDAC3, HDAC4, HDAC7, HEPACAM, HIPK2, HIRA, HIVEP1, HJURP, HK3, HMGA1, HMGA2, HMGB1, HMGCR, HNRNPA1, HNRNPA3, HNRNPAB, HNRNPC, HOPX, HRAS, HSF1, HSP90AA1, HSP90AB1, HSPA2, HSPA5, HSPA9, HSPB1, HTRA1, ID1, IFI16, IFNG, IGFBP1, IGFBP3, IGFBP5, IGFBP7, IL1A, IL1R1, IL24, IL6, ILF3, IMMT, INCENP, ING1, ING5, INPP4B, IRAK4, IRF1, IRF5, IRF7, ITGB3, ITGB4, ITPK1, ITPKB, ITPR1, ITPR2, ITPR3, ITSN2, JAK2, JUN, KAT5, KCNA1, KCNJ12, KDM1A, KDM2B, KDM4A, KDM4C, KDM5B, KDM6B, KDR, KEAP1, KIF11, KIF20A, KIF2C, KIFC1, KL, KLF4, KNDC1, KRT19, KSR2, LATS1, LATS2, LAYN, LBR, LCN2, LEO1, LGALS3, LIMA1, LIMK1, LIN52, LIN54, LIN9, LMNA, LMNB1, LOX, LOXL2, LPAR1, LPAR3, LY6D, MAD1L1, MAD2L1, MAEL, MAF, MAGOHB, MAP2K1, MAP2K2, MAP2K3, MAP2K6, MAP2K7, MAP3K14, MAP3K5, MAP3K6, MAP3K7, MAP4K1, MAPK1, MAPK12, MAPK9, MARCKS, MAST1, MATK, MCAM, MCL1, MCM3AP, MCM7, MCRS1, MCU, MDC1, MDK, ME1, ME2, MEF2A, MEIS2, MEN1, MEOX1, METTL14, MIF, MINK1, MKRN1, MME, MMP7, MMP9, MNX1, MOB3A, MORF4L1, MOS, MT1G, MTDH, MTHFD2, MTOR, MUC4, MUS81, MVK, MVP, MXD4, MYBBP1A, MYBL2, MYCN, MYLK, NADK, NAMPT, NANOG, NBR1, NCAPG2, NCAPH2, NDRG1, NDST2, NEDD4, NEK1, NEK2, NEK4, NEK6, NEK9, NF1, NF2, NFE2L2, NFKB2, NFKBIA, NHEJ1, NINJ1, NLK, NLRX1, NOLC1, NOTCH1, NOTCH3, NOX4, NR1H2, NR2E1, NRF1, NSUN2, NTN4, NUAK1, NUAK2, OGG1, OPA1, ORAI1, OTX2, OXTR, P2RY14, PAK2, PAK4, PAPSS2, PARK7, PARP1, PATZ1, PAX8, PCGF2, PDCD10, PDGFB, PDIK1L, PDZD2, PEBP1, PELP1, PES1, PGR, PHB1, PHGDH, PI4KB, PIK3C2A, PIK3CA, PIK3R5, PIM1, PIN1, PINK1, PINX1, PITX1, PLA2G2A, PLA2R1, PLD2, PLK1, PML, PMVK, PNPT1, PON1, POT1, POU3F1, POU5F1, PPARG, PPARGC1A, PPM1B, PPP1R13B, PPP2R1A, PPP2R5A, PRKAA2, PRKCD, PRKCH, PRKD1, PRKD2, PRMT1, PRMT6, PRODH, PROX1, PRPF19, PSMB1, PTGS2, PTK2, PTTG1, PURB, PYGL, RACGAP1, RAD23B, RAD51C, RAF1, RAN, RAP1GAP, RAPGEF4, RASSF1, RASSF4, RASSF5, RB1, RBBP4, RBL2, RBM38, RBP1, RBPJ, RBX1, RCC1, RECK, RELB, RHOA, RNASEH2A, RNASEH2B, RNASEL, RPL11, RPS14, RPS9, RPTOR, RRAD, RRAS2, RRM1, RRM2B, RTN4, RUNX1, S100A6, SALL1, SAMHD1, SDC1, SELENBP1, SENP1, SENP7, SERPINB2, SERPINE1, SFN, SFRP1, SGK1, SIAH1, SIK1, SIN3B, SIRT1, SIRT3, SIRT6, SIX1, SIX6, SKP2, SLC13A3, SLC16A7, SLC31A2, SLC5A2, SMAD1, SMAD2, SMAD3, SMAD5, SMAD6, SMARCA2, SMARCA4, SMARCB1, SMARCD1, SMG1, SMURF2, SNAI1, SOCS1, SOD2, SORBS2, SOX1, SOX2, SOX4, SOX5, SPARC, SPHK1, SPI1, SPIN1, SPOP, SRC, SREBF1, SRF, SRSF1, STAT1, STAT3, STAT5A, STAT5B, STAT6, STIM1, STK32C, STK40, STUB1, SUMO3, SUZ12, SYK, SYT1, SYT7, TACC3, TAGLN, TBK1, TBPL1, TBX2, TBX3, TEAD1, TEAD4, TERF2, TERT, TFDP1, TFG, TGFB1I1, TGFB2, TGFBI, TGFBR1, TGFBR2, THRB, TIMELESS, TLR10, TLR2, TLR3, TLR4, TMEM9B, TNFSF13, TOM1, TOPBP1, TP53BP1, TP53BP2, TP53I3, TP53INP1, TP63, TPP1, TPX2, TRDMT1, TRIM28, TRPM7, TRPM8, TRRAP, TSC22D1, TTK, TWIST1, TWIST2, TYK2, TYMS, UBE2C, UBE2I, UBE2N, UBE2V1, UBE2V2, UBE3A, UBTD1, UHRF1, ULK3, USP1, USP28, UTP6, VCAN, VDR, VEGFA, VENTX, WEE1, WIF1, WIPI1, WNT16, WNT5A, WNT7B, WRN, WSB1, WT1, WWP1, XAF1, XPC, XPO1, YAP1, YEATS4, YPEL3, YWHAB, YWHAZ, YY1, ZEB1, ZMAT3, ZMYND11, ZNF148, ZNF217

Column: 41598_2025_96711_MOESM1_ESM.xls-Table_S5_GCST90269970-Supplemental_Table5_Causal_effects_of_cell_aging-related_genes_expressions_on_endometriosis_in_the_discovery_dataset; 41598_2025_96711_MOESM1_ESM.xls-Table_S5_GCST90269970-Unnamed_2; 41598_2025_96711_MOESM1_ESM.xls-Table_S5_GCST90269970-Unnamed_22; 41598_2025_96711_MOESM1_ESM.xls-Table_S6_FinnGen-Unnamed_2; 41598_2025_96711_MOESM1_ESM.xls-Table_S6_FinnGen-Unnamed_23
Genes (628): ABCB1, ABCC6, ABI3, ABI3BP, ACER2, ACKR1, ACLY, ADCK5, AGO2, AHR, AKR1B1, AKT1, AKT3, AKTIP, ALDH2, ALKBH3, ALOX15B, ANAPC1, ANXA5, APEX1, ARF1, ARID1A, ARID3A, ARID4B, ARPC1B, ARRB1, ASAH1, ASF1A, ASPH, ASXL2, ATF3, ATF6, ATF7IP, ATG10, ATG12, ATG16L1, ATG4D, ATG5, ATG7, ATM, ATP6V0A2, ATRAID, ATXN10, AURKA, AURKB, AXL, BAG3, BAP1, BAZ1A, BCL2, BCL2L1, BCL2L2, BCL3, BCL6, BECN1, BHLHE40, BIN1, BIRC5, BLK, BLVRA, BMP4, BMPR2, BMS1, BNIP3L, BRAF, BRCA1, BRD7, BRIP1, BTG1, BTG2, BTG3, CAPNS1, CARF, CARM1, CASP2, CAV1, CAVIN1, CBS, CBX5, CBX7, CBX8, CCL2, CCN2, CCNA2, CCNB1, CCND1, CCND3, CD28, CD34, CD82, CDC25A, CDC45, CDC7, CDCA2, CDCA4, CDH1, CDK18, CDK2, CDK2AP1, CDK4, CDK5R1, CDK6, CDKN1A, CDKN1B, CDKN1C, CDKN2A, CDKN2AIP, CDKN2B, CEBPB, CEBPG, CHAF1B, CHD5, CHEK1, CHEK2, CHUK, CIP2A, CKAP2, CKB, CLPP, CLU, CNOT6, CNOT6L, CPT1C, CREG1, CRISPLD2, CSNK1A1, CSNK2A1, CTH, CTNNAL1, CTNNB1, CTSB, CTSD, CUX1, CXCL1, CXCR2, CYB5R3, DDAH2, DDB2, DDIT4, DEK, DEPTOR, DGCR8, DHCR24, DICER1, DIDO1, DMTF1, DNMT1, DNMT3A, DNMT3B, DOT1L, DPP4, DPY30, DTL, DUSP1, DUSP16, DUSP3, DUSP6, DYRK1A, E2F3, EEF1E1, EGLN1, EGR2, EHMT2, EID3, EIF2AK2, EIF2AK3, EIF4E, EIF4G2, ELOA, ENDOG, ENG, ENO1, ENTPD7, EP300, EPAS1, EPOR, ERBB2, ERCC1, ERRFI1, ESR1, ETS1, ETS2, ETV6, EZH2, FANCD2, FASN, FASTK, FBXO22, FBXO31, FBXO4, FBXO5, FDPS, FGFR1, FGFR2, FIS1, FLT1, FNTB, FOS, FOXO1, FOXQ1, FSCN1, FXN, GADD45G, GAPDH, GDF15, GEMIN2, GGCT, GLI1, GMNN, GMPS, GNG11, GNMT, GRK4, GRK6, GRN, GRSF1, GSK3B, HAS1, HAUS4, HBP1, HDAC1, HDAC3, HDAC4, HDAC7, HELLS, HIF1A, HIPK2, HIVEP1, HJURP, HK3, HMGB1, HMGB2, HMGCR, HNRNPA1, HNRNPAB, HOPX, HOXA9, HRAS, HS2ST1, HSF1, HSP90AA1, HSP90AB1, HSPA5, HSPB1, HTRA1, IFI16, IFNG, IGFBP3, IGFBP7, IL1R1, IL1RN, IL24, IL6, ILF3, ILK, IMMT, INCENP, ING1, ING2, ING5, INPP4B, IRAK4, IRF1, IRF3, IRF5, IRF7, ITGB3, ITPK1, ITPKB, ITPR1, ITPR2, ITPR3, ITSN2, JAK2, JPT1, JUN, JUNB, KAT5, KCNJ12, KDM1A, KDM2B, KDM4A, KDM4C, KDM5B, KDM6B, KEAP1, KIF11, KL, KLF4, KNDC1, LATS2, LAYN, LBR, LCN2, LGALS3, LIMA1, LIMK1, LIN52, LIN54, LIN9, LMNA, LMNB1, LOX, LOXL2, LPAR1, LPAR3, LRRK2, MAD1L1, MAD2L1, MAF, MAGOHB, MAP2K1, MAP2K2, MAP2K3, MAP3K14, MAP3K5, MAP3K6, MAP3K7, MAP4K1, MAPK1, MAPK14, MAPK9, MAPKAPK5, MARCHF5, MATK, MAVS, MCL1, MCM3AP, MCM7, MCRS1, MDC1, MDH1, MDM2, ME1, ME2, MEF2A, MEN1, MEOX1, METTL14, MIF, MINK1, MITF, MKRN1, MME, MMP9, MOB3A, MORC3, MRTFA, MRTFB, MST1, MTDH, MTHFD2, MTOR, MUC4, MUS81, MVK, MVP, MYBBP1A, MYBL2, MYC, MYD88, MYLK, NACC1, NADK, NAMPT, NBN, NBR1, NCAPG2, NCAPH2, NDRG1, NDST2, NEDD4, NEK1, NEK4, NEK6, NEK9, NF1, NFE2L2, NFKBIA, NINJ1, NIPA2, NLRX1, NOTCH1, NQO1, NR1H2, NRAS, NRF1, NSUN2, NUAK1, NUAK2, NUDT5, OGG1, OPA1, OXTR, P2RY14, P3H1, PAK2, PAK4, PAPSS2, PARK7, PARP1, PATZ1, PAX8, PBRM1, PDCD10, PDCD11, PDCD4, PDGFB, PDZD2, PEA15, PEBP1, PES1, PEX19, PHB2, PHGDH, PIK3C2A, PIK3CA, PIK3R5, PIM1, PIN1, PINK1, PINX1, PLD2, PLK1, PML, PMVK, PNPT1, POU5F1, PPARG, PPARGC1A, PPIB, PPM1B, PPP1R13B, PPP2R1A, PPP2R5A, PRKCD, PRKCH, PRKD1, PRKD2, PRMT6, PRPF19, PSMA2, PSMB1, PSMB5, PTEN, PTGS2, PTK2, PTPN1, PTTG1, PURB, PYGL, RACGAP1, RAD21, RAD23B, RAD51C, RAF1, RAN, RAP1GAP, RARB, RASSF1, RASSF4, RB1, RBBP4, RBL1, RBL2, RBM38, RBM39, RBPJ, RCC1, RECK, RELA, RELB, RNASEH2A, RNASEH2B, RNASEL, RPL11, RPS14, RPS6KB1, RPS9, RPTOR, RRAD, RRAS2, RRM1, RRM2B, RRP8, RTN4, RUNX1, RUVBL2, S100A6, SAMHD1, SAT2, SELENBP1, SELENOH, SENP1, SENP7, SERPINB2, SERPINE1, SETD1A, SFN, SFRP1, SGK1, SIAH1, SIK1, SIN3B, SIRT1, SIRT2, SIRT3, SIRT6, SKP2, SLC16A7, SLC31A2, SLC5A2, SMAD1, SMAD2, SMAD3, SMAD5, SMAD6, SMARCA2, SMARCA4, SMARCB1, SMARCD1, SMC2, SMG1, SMURF2, SOCS1, SOD1, SORBS2, SOX4, SP1, SPAG9, SPARC, SPHK1, SPI1, SPOP, SRC, SREBF1, SRF, SRSF2, SRSF3, STAT1, STAT3, STAT5A, STAT5B, STAT6, STIM1, STK32C, STK4, STK40, STN1, SUMO2, SUMO3, SUPT5H, SUZ12, SYK, SYT1, TACC3, TAGLN, TBK1, TBPL1, TERF2, TFG, TGFB1I1, TGFB2, TGFBI, TGFBR1, TGFBR2, THRB, TIGAR, TIMELESS, TLR10, TLR2, TLR3, TLR4, TMEM9B, TNFSF13, TOM1, TOP3A, TOPBP1, TP53, TP53BP1, TP53BP2, TP53I3, TP53INP1, TP63, TPP1, TPR, TRA2B, TRDMT1, TRIM28, TRPM7, TRRAP, TSC22D1, TTK, TXN, TYK2, TYMS, UBE2C, UBE2I, UBE2N, UBTD1, ULK3, USP1, USP28, UTP6, VCAN, VDR, VEGFA, VENTX, WEE1, WIPI1, WNT16, WRN, WSB1, WWP1, XAF1, XPC, XPO1, YEATS4, YPEL3, YWHAB, YWHAZ, ZDHHC3, ZEB1, ZMAT3, ZMPSTE24, ZMYND11, ZNF148, ZNF217
